Paper: PMC9941115
Source: Rummagene, which extracts columns of genes from supplementary tables. Genes are given as human symbols even where the study used another organism, and not in the table's order.

Column: 41598_2023_Article_29982.nxml--Genetic_tumor_analysis
Caption: with pathogenic or likely pathogenic variants were CDKN2A, NF1, NF2, RB1, SMARCA4, SMARCB1 and TP5**3**  Description of the variants found in the tumors of selected patients and validated in germlineCDKN2ANF1NF2RB1SMARCA4SMARCB1TP53
Genes (6): CDKN2A, NF1, RB1, SMARCA4, SMARCB1, TP53

Column: 41598_2023_Article_29982.nxml--GENE
Genes (7): CDKN2A, NF1, NF2, RB1, SMARCA4, SMARCB1, TP53
